Paper: PMC10115638 (part 4 of 6)
Source: Rummagene, which extracts columns of genes from supplementary tables. Genes are given as human symbols even where the study used another organism, and not in the table's order.

Column: 41591_2023_2255_MOESM4_ESM.xlsx-HGG_H3G34_amplifications-Extended_Data_Table_2_Significant_regions_of_DNA_copy-number_alterations_by_DNA_methylation_class
Caption: methylation classes (Fig. 1c, Extended Data Fig. 1 and Supplementary Table 1). Besides LGG (**2**)  Supplementary Table 2
Genes (9): CHIC2, FIP1L1, GSX2, KDR, KIT, LNX1, PDGFRA, RASL11B, SCFD2

Column: 41591_2023_2255_MOESM4_ESM.xlsx-HGG_H3G34_amplifications-Unnamed_2
Caption: methylation classes (Fig. 1c, Extended Data Fig. 1 and Supplementary Table 1). Besides LGG (**2**)  Supplementary Table 2
Genes (13): CCT6A, CHCHD2, EGFR, LANCL2, MRPS17, NIPSNAP2, PHKG1, PSPH, SEC61G, SEPTIN14, SUMF2, VOPP1, ZNF713

Column: 41591_2023_2255_MOESM4_ESM.xlsx-HGG_H3G34_deletions-Extended_Data_Table_2_Significant_regions_of_DNA_copy-number_alterations_by_DNA_methylation_class
Caption: methylation classes (Fig. 1c, Extended Data Fig. 1 and Supplementary Table 1). Besides LGG (**2**)  Supplementary Table 2
Genes (14): OR10AG1, OR5AS1, OR5D16, OR5F1, OR5I1, OR5J2, OR5T2, OR5W2, OR8H2, OR8H3, OR8I2, OR8J3, OR8K5, TRIM51

Column: 41591_2023_2255_MOESM4_ESM.xlsx-HGG_H3G34_deletions-Unnamed_3; 41591_2023_2255_MOESM4_ESM.xlsx-MB_SHH_adult_deletions-Unnamed_3
Caption: methylation classes (Fig. 1c, Extended Data Fig. 1 and Supplementary Table 1). Besides LGG (**2**)  Supplementary Table 2
Genes (29): HBB, HBD, HBE1, HBG1, HBG2, MMP26, OR51A2, OR51A4, OR51A7, OR51B2, OR51B4, OR51B5, OR51B6, OR51G1, OR51G2, OR51I1, OR51I2, OR51L1, OR51M1, OR51Q1, OR51T1, OR51V1, OR52A1, OR52A5, OR52D1, OR52E2, OR52J3, UBQLN3, UBQLNL

Column: 41591_2023_2255_MOESM4_ESM.xlsx-HGG_H3G34_deletions-Unnamed_4
Caption: methylation classes (Fig. 1c, Extended Data Fig. 1 and Supplementary Table 1). Besides LGG (**2**)  Supplementary Table 2
Genes (44): AADAC, AADACL2, AGTR1, ANKUB1, CHST2, CLRN1, COMMD2, CP, CPA3, CPB1, DIPK2A, EIF2A, ERICH6, GPR171, GPR87, GYG1, HLTF, HPS3, IGSF10, MBNL1, MED12L, P2RY1, P2RY12, P2RY13, P2RY14, PFN2, PLOD2, PLSCR1, PLSCR2, PLSCR4, PLSCR5, RNF13, SELENOT, SERP1, SIAH2, SLC9A9, SUCNR1, TM4SF1, TM4SF18, TM4SF4, TSC22D2, WWTR1, ZIC1, ZIC4

Column: 41591_2023_2255_MOESM4_ESM.xlsx-MB_G4_amplifications-Unnamed_2; 41591_2023_2255_MOESM4_ESM.xlsx-MB_G3_deletions-Unnamed_17
Caption: methylation classes (Fig. 1c, Extended Data Fig. 1 and Supplementary Table 1). Besides LGG (**2**)  Supplementary Table 2
Genes (21): CCNB1IP1, OR11G2, OR11H12, OR11H2, OR11H4, OR11H6, OR4K1, OR4K13, OR4K14, OR4K15, OR4K17, OR4K2, OR4K5, OR4L1, OR4M1, OR4N2, OR4N5, OR4Q3, POTEG, POTEM, TTC5

Column: 41591_2023_2255_MOESM4_ESM.xlsx-MB_G4_amplifications-Unnamed_3
Caption: methylation classes (Fig. 1c, Extended Data Fig. 1 and Supplementary Table 1). Besides LGG (**2**)  Supplementary Table 2
Genes (32): KRT10, KRT12, KRT20, KRT23, KRT39, KRT40, KRTAP1-1, KRTAP1-3, KRTAP1-5, KRTAP2-1, KRTAP2-2, KRTAP2-4, KRTAP3-1, KRTAP3-2, KRTAP3-3, KRTAP4-1, KRTAP4-11, KRTAP4-12, KRTAP4-2, KRTAP4-3, KRTAP4-4, KRTAP4-5, KRTAP4-6, KRTAP4-7, KRTAP4-8, KRTAP4-9, KRTAP9-1, KRTAP9-2, KRTAP9-3, KRTAP9-4, KRTAP9-8, KRTAP9-9

Column: 41591_2023_2255_MOESM4_ESM.xlsx-MB_G4_amplifications-Unnamed_4
Caption: methylation classes (Fig. 1c, Extended Data Fig. 1 and Supplementary Table 1). Besides LGG (**2**)  Supplementary Table 2
Genes (11): ABCA10, ABCA5, ABCA6, ABCA8, ABCA9, FAM20A, KCNJ16, KCNJ2, MAP2K6, PRKAR1A, SOX9

Column: 41591_2023_2255_MOESM4_ESM.xlsx-MB_G4_amplifications-Unnamed_6
Caption: methylation classes (Fig. 1c, Extended Data Fig. 1 and Supplementary Table 1). Besides LGG (**2**)  Supplementary Table 2
Genes (5): ADK, AP3M1, DUSP29, KAT6B, VCL

Column: 41591_2023_2255_MOESM4_ESM.xlsx-MB_G4_amplifications-Unnamed_8
Caption: methylation classes (Fig. 1c, Extended Data Fig. 1 and Supplementary Table 1). Besides LGG (**2**)  Supplementary Table 2
Genes (125): AACS, ABCB9, ACADS, ADGRD1, ANAPC5, ANKLE2, ARL6IP4, ATP6V0A2, B3GNT4, BCL7A, BICDL1, BRI3BP, C12orf43, CABP1, CAMKK2, CCDC60, CCDC62, CCDC92, CDK2AP1, CFAP251, CHFR, CIT, CLIP1, COQ5, COX6A1, DDX51, DDX55, DENR, DHX37, DIABLO, DNAH10, DYNLL1, EIF2B1, EP400, FBRSL1, FZD10, GALNT9, GATC, GCN1, GLT1D1, GOLGA3, GTF2H3, HCAR1, HCAR2, HCAR3, HIP1R, HNF1A, HPD, HSPB8, IL31, KDM2B, KMT5A, KNTC1, LRRC43, MLEC, MLXIP, MMP17, MORN3, MPHOSPH9, MSI1, MTRFR, NCOR2, NOC4L, OASL, OGFOD2, ORAI1, P2RX2, P2RX4, P2RX7, PGAM5, PITPNM2, PIWIL1, PLA2G1B, POLE, POP5, PRKAB1, PSMD9, PUS1, PXMP2, PXN, RAB35, RAN, RFLNA, RHOF, RILPL1, RILPL2, RIMBP2, RNF10, RNF34, RPLP0, RSRC2, SBNO1, SCARB1, SETD1B, SFSWAP, SIRT4, SLC15A4, SNRNP35, SPPL3, SRRM4, SRSF9, STX2, SUDS3, TAOK3, TCTN2, TMED2, TMEM120B, TMEM132B, TMEM132C, TMEM132D, TMEM233, TRIAP1, UBC, ULK1, UNC119B, VPS33A, VPS37B, ZCCHC8, ZNF10, ZNF140, ZNF26, ZNF268, ZNF605, ZNF664, ZNF84

Column: 41591_2023_2255_MOESM4_ESM.xlsx-MB_G4_amplifications-Unnamed_9
Caption: methylation classes (Fig. 1c, Extended Data Fig. 1 and Supplementary Table 1). Besides LGG (**2**)  Supplementary Table 2
Genes (6): CDK6, FAM133B, HEPACAM2, SAMD9, SAMD9L, VPS50

Column: 41591_2023_2255_MOESM4_ESM.xlsx-MB_G4_amplifications-Unnamed_10
Caption: methylation classes (Fig. 1c, Extended Data Fig. 1 and Supplementary Table 1). Besides LGG (**2**)  Supplementary Table 2
Genes (11): ADPRHL1, CUL4A, DCUN1D2, F10, F7, GRTP1, LAMP1, MCF2L, PCID2, PROZ, SLC9D1

Column: 41591_2023_2255_MOESM4_ESM.xlsx-MB_G4_deletions-Extended_Data_Table_2_Significant_regions_of_DNA_copy-number_alterations_by_DNA_methylation_class
Caption: methylation classes (Fig. 1c, Extended Data Fig. 1 and Supplementary Table 1). Besides LGG (**2**)  Supplementary Table 2
Genes (108): ADAD2, ADAMTS18, ADAT1, AP1G1, ATMIN, ATP2C2, ATXN1L, BANP, BCAR1, BCO1, C16orf46, C16orf95, CA5A, CALB2, CDH13, CDYL2, CENPN, CFDP1, CHST4, CHST5, CHST6, CIBAR2, CLEC18B, CLEC3A, CLMB, CMC2, CMIP, CMTR2, CNTNAP4, COTL1, COX4I1, CRISPLD2, CTRB1, CTRB2, DHODH, DHX38, DNAAF1, DYNLRB2, EMC8, FA2H, FBXO31, FOXC2, FOXF1, FOXL1, GABARAPL2, GAN, GCSH, GINS2, GLG1, GSE1, HP, HPR, HSBP1, HSD17B2, HSDL1, HYDIN, IRF8, IST1, JPH3, KARS1, KCNG4, KIAA0513, KLHDC4, KLHL36, LDHD, MAF, MAP1LC3B, MARVELD3, MBTPS1, MEAK7, MLKL, MLYCD, MON1B, MPHOSPH6, MTHFSD, NECAB2, NUDT7, OSGIN1, PHLPP2, PKD1L2, PKD1L3, PLCG2, PMFBP1, PSMD7, RFWD3, SDR42E1, SLC38A8, SLC7A5, SYCE1L, TAF1C, TAT, TERF2IP, TMEM170A, TMEM231, TXNL4B, USP10, VAT1L, WDR59, WFDC1, WWOX, ZCCHC14, ZDHHC7, ZFHX3, ZFP1, ZNF19, ZNF23, ZNF821, ZNRF1

Column: 41591_2023_2255_MOESM4_ESM.xlsx-MB_G4_deletions-Unnamed_4
Caption: methylation classes (Fig. 1c, Extended Data Fig. 1 and Supplementary Table 1). Besides LGG (**2**)  Supplementary Table 2
Genes (91): AGPAT5, ANGPT2, ASAH1, ATP6V1B2, BLK, C8orf48, C8orf74, CLDN23, CNOT7, CSGALNACT1, CTSB, DEFA1, DEFA1B, DEFA3, DEFA4, DEFA5, DEFA6, DEFB1, DEFB103A, DEFB103B, DEFB104A, DEFB104B, DEFB105A, DEFB105B, DEFB106A, DEFB106B, DEFB107A, DEFB107B, DEFB109B, DEFB130A, DEFB134, DEFB135, DEFB136, DEFB4A, DEFB4B, DLC1, ERI1, FAM167A, FAM86B1, FAM86B2, FAM90A10, FAM90A14, FAM90A18, FAM90A19, FAM90A7, FAM90A8, FAM90A9, FDFT1, FGF20, FGL1, GATA4, INTS10, LONRF1, LPL, MCPH1, MFHAS1, MICU3, MSR1, MSRA, MTMR7, MTMR9, MTUS1, NAT1, NAT2, NEIL2, PCM1, PDGFRL, PINX1, PPP1R3B, PRAG1, PRSS55, PSD3, RP1L1, SGCZ, SH2D4A, SLC18A1, SLC35G5, SLC7A2, SOX7, SPAG11A, SPAG11B, TNKS, TRMT9B, TUSC3, USP17L2, VPS37A, XKR5, XKR6, ZDHHC2, ZNF705D, ZNF705G

Column: 41591_2023_2255_MOESM4_ESM.xlsx-MB_G4_deletions-Unnamed_5
Caption: methylation classes (Fig. 1c, Extended Data Fig. 1 and Supplementary Table 1). Besides LGG (**2**)  Supplementary Table 2
Genes (62): ALG11, ARL11, ATP7B, CAB39L, CBY2, CCDC70, CDADC1, CKAP2, CNMD, CPB2, CYSLTR2, DHRS12, DIAPH3, DLEU7, EBPL, ESD, FAM124A, FNDC3A, HNRNPA1L2, HTR2A, INTS6, ITM2B, KCNRG, KPNA3, LCP1, LPAR6, LRCH1, MED4, MLNR, NEK3, NEK5, NUDT15, OLFM4, PCDH17, PCDH20, PCDH8, PCDH9, PHF11, PRR20A, PRR20B, PRR20C, PRR20D, PRR20E, RB1, RCBTB1, RCBTB2, RNASEH2B, RUBCNL, SERPINE3, SETDB2, SIAH3, SPRYD7, SUCLA2, SUGT1, TDRD3, THSD1, TMEM272, TRIM13, UTP14C, VPS36, WDFY2, ZC3H13

Column: 41591_2023_2255_MOESM4_ESM.xlsx-MB_G4_deletions-Unnamed_7
Caption: methylation classes (Fig. 1c, Extended Data Fig. 1 and Supplementary Table 1). Besides LGG (**2**)  Supplementary Table 2
Genes (50): OR10AG1, OR4A15, OR4A16, OR4A5, OR4C11, OR4C15, OR4C16, OR4C46, OR4C6, OR4P4, OR4S2, OR5AP2, OR5AR1, OR5AS1, OR5D13, OR5D14, OR5D16, OR5D18, OR5F1, OR5I1, OR5J2, OR5L1, OR5L2, OR5M1, OR5M10, OR5M11, OR5M3, OR5M8, OR5M9, OR5T1, OR5T2, OR5T3, OR5W2, OR8H1, OR8H2, OR8H3, OR8I2, OR8J1, OR8J3, OR8K1, OR8K3, OR8K5, OR8U1, OR8U3, OR8U8, OR9G1, OR9G4, OR9G9, TRIM48, TRIM51

Column: 41591_2023_2255_MOESM4_ESM.xlsx-MB_G4_deletions-Unnamed_8
Caption: methylation classes (Fig. 1c, Extended Data Fig. 1 and Supplementary Table 1). Besides LGG (**2**)  Supplementary Table 2
Genes (61): HBB, HBD, HBE1, HBG1, HBG2, MMP26, OR51A2, OR51A4, OR51A7, OR51B2, OR51B4, OR51B5, OR51B6, OR51D1, OR51E1, OR51E2, OR51F1, OR51F2, OR51G1, OR51G2, OR51I1, OR51I2, OR51L1, OR51M1, OR51Q1, OR51S1, OR51T1, OR51V1, OR52A1, OR52A5, OR52B4, OR52B6, OR52D1, OR52E2, OR52E4, OR52E6, OR52E8, OR52H1, OR52I1, OR52I2, OR52J3, OR52K1, OR52K2, OR52M1, OR52N1, OR52N2, OR52N4, OR52N5, OR52R1, OR56A3, OR56A5, OR56B1, TRIM21, TRIM22, TRIM34, TRIM5, TRIM6, TRIM6-TRIM34, TRIM68, UBQLN3, UBQLNL

Column: 41591_2023_2255_MOESM4_ESM.xlsx-MB_G4_deletions-Unnamed_10
Caption: methylation classes (Fig. 1c, Extended Data Fig. 1 and Supplementary Table 1). Besides LGG (**2**)  Supplementary Table 2
Genes (35): ADORA2B, ADPRM, ARHGAP44, CDRT15, CDRT4, COX10, DNAH9, ELAC2, FBXW10B, GAS7, HS3ST3A1, HS3ST3B1, MAP2K4, MYH1, MYH13, MYH2, MYH3, MYH4, MYH8, MYOCD, NCOR1, PIRT, PMP22, RCVRN, SCO1, SHISA6, TBC1D26, TEKT3, TMEM220, TRIM16, TTC19, TVP23C-CDRT4, ZNF18, ZNF286A, ZSWIM7

Column: 41591_2023_2255_MOESM4_ESM.xlsx-MB_G4_deletions-Unnamed_11
Caption: methylation classes (Fig. 1c, Extended Data Fig. 1 and Supplementary Table 1). Besides LGG (**2**)  Supplementary Table 2
Genes (20): ANO3, ARL14EP, BBOX1, BDNF, CCDC34, DCDC1, DNAJC24, ELP4, FIBIN, FSHB, IMMP1L, KCNA4, KIF18A, LGR4, LIN7C, LUZP2, METTL15, MPPED2, MUC15, SLC5A12

Column: 41591_2023_2255_MOESM4_ESM.xlsx-MB_G4_deletions-Unnamed_14
Caption: methylation classes (Fig. 1c, Extended Data Fig. 1 and Supplementary Table 1). Besides LGG (**2**)  Supplementary Table 2
Genes (109): ACD, AGRP, ATP6V0D1, B3GNT9, BEAN1, C16orf86, CA7, CARMIL2, CBFB, CDH1, CDH11, CDH16, CDH3, CDH5, CDH8, CENPT, CES2, CES3, CES4A, CFAP20, CFAP263, CHTF8, CIAO2B, CKLF, CKLF-CMTM1, CMTM1, CMTM2, CMTM3, CMTM4, CNGB1, CNOT1, COG8, CSNK2A2, CTCF, CTRL, CYB5B, DDX28, DPEP2, DPEP3, DUS2, DYNC1LI2, E2F4, EDC4, ELMO3, ENKD1, ESRP2, EXOC3L1, FBXL8, FHOD1, GFOD2, GINS3, GOT2, HAS3, HSD11B2, HSF4, KCTD19, LCAT, LRRC36, MATCAP1, MMP15, NAE1, NDRG4, NFAT5, NFATC3, NIP7, NOB1, NOL3, NQO1, NRN1L, NUTF2, PARD6A, PDF, PDP2, PHAF1, PLA2G15, PLEKHG4, PRMT7, PRSS54, PSKH1, PSMB10, RANBP10, RIPOR1, RRAD, SETD6, SLC12A4, SLC38A7, SLC7A6, SLC7A6OS, SLC9A5, SMPD3, SNTB2, SPMIP8, TANGO6, TERB1, TERF2, THAP11, TK2, TMED6, TMEM208, TPPP3, TRADD, TSNAXIP1, USB1, UTP4, VPS4A, WWP2, ZDHHC1, ZFP90, ZNF319

Column: 41591_2023_2255_MOESM4_ESM.xlsx-MB_G4_deletions-Unnamed_16
Caption: methylation classes (Fig. 1c, Extended Data Fig. 1 and Supplementary Table 1). Besides LGG (**2**)  Supplementary Table 2
Genes (141): ACSS3, ALX1, AMDHD1, ANKS1B, APAF1, ATP2B1, ATXN7L3B, AVPR1A, BBS10, BEST3, BTG1, C12orf56, CAND1, CAPS2, CCDC38, CCDC59, CCER1, CCT2, CDK17, CEP290, CEP83, CNOT2, CPM, CPSF6, CRADD, CSRP2, DCN, DPY19L2, DUSP6, DYRK2, E2F7, EEA1, ELK3, EPYC, FAABTP, FGD6, FRS2, GALNT4, GARIN6, GLIPR1, GLIPR1L1, GLIPR1L2, GNS, GRIP1, HAL, HELB, HMGA2, IFNG, IKBIP, IL22, IL26, IRAK3, KCNC2, KCNMB4, KERA, KICS2, KITLG, KRR1, LEMD3, LGR5, LIN7A, LLPH, LRIG3, LRRC10, LRRIQ1, LTA4H, LUM, LYZ, MDM2, METAP2, METTL25, MGAT4C, MON2, MRPL42, MSRB3, MYF5, MYF6, NAP1L1, NAV3, NDUFA12, NEDD1, NR2C1, NTN4, NTS, NUDT4, NUDT4B, NUP107, OSBPL8, OTOGL, PAWR, PHLDA1, PLEKHG7, PLXNC1, POC1B, POC1B-GALNT4, PPFIA2, PPM1H, PPP1R12A, PTPRB, PTPRQ, PTPRR, RAB21, RAB3IP, RAP1B, RASSF3, RASSF9, RLIG1, RXYLT1, SAXO6, SLC16A7, SLC25A3, SLC35E3, SLC6A15, SNRPF, SOCS2, SRGAP1, SYT1, TAFA2, TBC1D15, TBC1D30, TBK1, THAP2, TMBIM4, TMCC3, TMPO, TMTC2, TMTC3, TPH2, TRHDE, TSPAN19, TSPAN8, UBE2N, USP15, USP44, VEZT, WIF1, XPOT, YEATS4, ZC3H11D, ZDHHC17, ZFC3H1

Column: 41591_2023_2255_MOESM4_ESM.xlsx-MB_G3_deletions-Extended_Data_Table_2_Significant_regions_of_DNA_copy-number_alterations_by_DNA_methylation_class
Caption: methylation classes (Fig. 1c, Extended Data Fig. 1 and Supplementary Table 1). Besides LGG (**2**)  Supplementary Table 2
Genes (13): OR10AG1, OR5AS1, OR5D16, OR5F1, OR5I1, OR5J2, OR5W2, OR8H2, OR8H3, OR8I2, OR8J3, OR8K5, TRIM51

Column: 41591_2023_2255_MOESM4_ESM.xlsx-MB_G3_deletions-Unnamed_3
Caption: methylation classes (Fig. 1c, Extended Data Fig. 1 and Supplementary Table 1). Besides LGG (**2**)  Supplementary Table 2
Genes (28): HBB, HBD, HBE1, HBG1, HBG2, MMP26, OR51A2, OR51A4, OR51A7, OR51B2, OR51B4, OR51B5, OR51B6, OR51G1, OR51G2, OR51I1, OR51I2, OR51L1, OR51M1, OR51Q1, OR51V1, OR52A1, OR52A5, OR52D1, OR52E2, OR52J3, UBQLN3, UBQLNL

Column: 41591_2023_2255_MOESM4_ESM.xlsx-MB_G3_deletions-Unnamed_12
Caption: methylation classes (Fig. 1c, Extended Data Fig. 1 and Supplementary Table 1). Besides LGG (**2**)  Supplementary Table 2
Genes (27): ADPRM, ARHGAP44, CDRT15, CFAP52, COX10, DHRS7C, DNAH9, ELAC2, GAS7, GLP2R, HS3ST3A1, HS3ST3B1, MAP2K4, MYH1, MYH13, MYH2, MYH3, MYH4, MYH8, MYOCD, PIRT, RCVRN, SCO1, SHISA6, TMEM220, USP43, ZNF18

Column: 41591_2023_2255_MOESM4_ESM.xlsx-MB_G3_deletions-Unnamed_13
Caption: methylation classes (Fig. 1c, Extended Data Fig. 1 and Supplementary Table 1). Besides LGG (**2**)  Supplementary Table 2
Genes (5): ADAM28, ADAM7, ADAMDEC1, NKX2-6, STC1

Column: 41591_2023_2255_MOESM4_ESM.xlsx-MB_G3_deletions-Unnamed_16
Caption: methylation classes (Fig. 1c, Extended Data Fig. 1 and Supplementary Table 1). Besides LGG (**2**)  Supplementary Table 2
Genes (6): NSFL1C, SIRPA, SIRPB1, SIRPB2, SIRPD, SIRPG

Column: 41591_2023_2255_MOESM4_ESM.xlsx-MB_G3_deletions-Unnamed_20
Caption: methylation classes (Fig. 1c, Extended Data Fig. 1 and Supplementary Table 1). Besides LGG (**2**)  Supplementary Table 2
Genes (7): ATP6V1G1, BHLHE40, PAPPA, TMEM268, TNC, TNFSF15, TNFSF8

Column: 41591_2023_2255_MOESM4_ESM.xlsx-MB_G3_deletions-Unnamed_21; 41591_2023_2255_MOESM4_ESM.xlsx-MB_SHH_adult_deletions-Unnamed_2; 41591_2023_2255_MOESM4_ESM.xlsx-ETMR_deletions-Unnamed_39
Caption: methylation classes (Fig. 1c, Extended Data Fig. 1 and Supplementary Table 1). Besides LGG (**2**)  Supplementary Table 2
Genes (13): MRPL16, MS4A1, MS4A12, MS4A14, MS4A2, MS4A3, MS4A4A, MS4A5, MS4A6A, MS4A6E, MS4A7, OOSP2, TCN1

Column: 41591_2023_2255_MOESM4_ESM.xlsx-MB_G3_deletions-Unnamed_23
Caption: methylation classes (Fig. 1c, Extended Data Fig. 1 and Supplementary Table 1). Besides LGG (**2**)  Supplementary Table 2
Genes (11): OR10C1, OR11A1, OR12D2, OR12D3, OR14J1, OR2B3, OR2J2, OR2J3, OR2W1, OR5V1, ZNF311

Column: 41591_2023_2255_MOESM4_ESM.xlsx-MB_G3_deletions-Unnamed_24
Caption: methylation classes (Fig. 1c, Extended Data Fig. 1 and Supplementary Table 1). Besides LGG (**2**)  Supplementary Table 2
Genes (7): AKR1C1, AKR1C2, AKR1C3, AKR1C4, AKR1C8, TUBAL3, UCN3

Column: 41591_2023_2255_MOESM4_ESM.xlsx-MB_G3_deletions-Unnamed_27
Caption: methylation classes (Fig. 1c, Extended Data Fig. 1 and Supplementary Table 1). Besides LGG (**2**)  Supplementary Table 2
Genes (28): CDC42EP5, FCAR, KIR2DL1, KIR2DL3, KIR2DL4, KIR2DS4, KIR3DL1, KIR3DL2, KIR3DL3, LAIR1, LAIR2, LENG8, LENG9, LILRA1, LILRA2, LILRA3, LILRA4, LILRA5, LILRA6, LILRB1, LILRB2, LILRB3, LILRB4, LILRB5, NCR1, RPS9, TSEN34, TTYH1

Column: 41591_2023_2255_MOESM4_ESM.xlsx-MB_G3_deletions-Unnamed_29
Caption: methylation classes (Fig. 1c, Extended Data Fig. 1 and Supplementary Table 1). Besides LGG (**2**)  Supplementary Table 2
Genes (12): EYA4, RPS12, SLC18B1, STX7, TAAR1, TAAR2, TAAR5, TAAR6, TAAR8, TAAR9, VNN1, VNN2

Column: 41591_2023_2255_MOESM4_ESM.xlsx-MB_G3_deletions-Unnamed_30
Caption: methylation classes (Fig. 1c, Extended Data Fig. 1 and Supplementary Table 1). Besides LGG (**2**)  Supplementary Table 2
Genes (58): ADAMTS1, ADAMTS5, APP, ATP5PF, BACH1, BTG3, C21orf91, CCT8, CHODL, CLDN17, CLDN8, CXADR, CYYR1, GABPA, GRIK1, HEMK2, JAM2, KRTAP11-1, KRTAP13-1, KRTAP13-2, KRTAP13-3, KRTAP13-4, KRTAP15-1, KRTAP19-1, KRTAP19-2, KRTAP19-3, KRTAP19-4, KRTAP19-5, KRTAP19-6, KRTAP19-7, KRTAP19-8, KRTAP20-1, KRTAP20-2, KRTAP20-3, KRTAP20-4, KRTAP21-1, KRTAP21-2, KRTAP21-3, KRTAP22-1, KRTAP22-2, KRTAP23-1, KRTAP24-1, KRTAP25-1, KRTAP26-1, KRTAP27-1, KRTAP6-1, KRTAP6-2, KRTAP6-3, KRTAP7-1, KRTAP8-1, LTN1, MAP3K7CL, MRPL39, NCAM2, RWDD2B, TIAM1, TMPRSS15, USP16

Column: 41591_2023_2255_MOESM4_ESM.xlsx-MB_G3_deletions-Unnamed_32
Caption: methylation classes (Fig. 1c, Extended Data Fig. 1 and Supplementary Table 1). Besides LGG (**2**)  Supplementary Table 2
Genes (22): ANKRD1, BTAF1, CH25H, CPEB3, FAS, FGFBP3, HECTD2, HTR7, IFIT1, IFIT1B, IFIT2, IFIT3, IFIT5, KIF20B, LIPA, MARCHF5, PANK1, PCGF5, PPP1R3C, RPP30, SLC16A12, TNKS2

Column: 41591_2023_2255_MOESM4_ESM.xlsx-MB_G3_deletions-Unnamed_33
Caption: methylation classes (Fig. 1c, Extended Data Fig. 1 and Supplementary Table 1). Besides LGG (**2**)  Supplementary Table 2
Genes (9): CARD16, CARD18, CASP1, CASP12, CASP4, CASP5, DDI1, DYNC2H1, PDGFD

Column: 41591_2023_2255_MOESM4_ESM.xlsx-MB_SHH_infant_deletions-Extended_Data_Table_2_Significant_regions_of_DNA_copy-number_alterations_by_DNA_methylation_class
Caption: methylation classes (Fig. 1c, Extended Data Fig. 1 and Supplementary Table 1). Besides LGG (**2**)  Supplementary Table 2
Genes (38): OR10AG1, OR4A15, OR4A16, OR4A5, OR4C11, OR4C15, OR4C16, OR4C46, OR4C6, OR4P4, OR4S2, OR5AS1, OR5D13, OR5D14, OR5D16, OR5D18, OR5F1, OR5I1, OR5J2, OR5L1, OR5L2, OR5T1, OR5T2, OR5T3, OR5W2, OR8H1, OR8H2, OR8H3, OR8I2, OR8J1, OR8J3, OR8K1, OR8K3, OR8K5, OR8U1, OR8U3, TRIM48, TRIM51

Column: 41591_2023_2255_MOESM4_ESM.xlsx-MB_SHH_infant_deletions-Unnamed_2
Caption: methylation classes (Fig. 1c, Extended Data Fig. 1 and Supplementary Table 1). Besides LGG (**2**)  Supplementary Table 2
Genes (35): A1CF, ADO, ANK3, ARID5B, ASAH2, ASAH2B, BICC1, CABCOCO1, CCDC6, CDK1, CISD1, CSTF2T, CTNNA3, DKK1, EGR2, FAM13C, IPMK, JMJD1C, LRRTM3, MBL2, NRBF2, PCDH15, PHYHIPL, PRKG1, REEP3, RHOBTB1, RTKN2, SGMS1, SLC16A9, TFAM, TMEM26, UBE2D1, WASHC2A, ZNF365, ZWINT

Column: 41591_2023_2255_MOESM4_ESM.xlsx-MB_SHH_infant_deletions-Unnamed_3
Caption: methylation classes (Fig. 1c, Extended Data Fig. 1 and Supplementary Table 1). Besides LGG (**2**)  Supplementary Table 2
Genes (184): ABCC2, ACSM6, ACTA2, ACTR1A, ALDH18A1, ANKRD1, ANKRD2, ANKRD22, ARHGAP19, ARL3, ARMH3, AS3MT, ATAD1, ATP5MK, AVPI1, BLNK, BLOC1S2, BORCS7, BTAF1, BTRC, C10orf62, C10orf95, CALHM1, CALHM2, CALHM3, CC2D2B, CCNJ, CEP55, CFAP43, CFAP58, CH25H, CHUK, CNNM1, CNNM2, COL17A1, COX15, CPEB3, CPN1, CRTAC1, CUEDC2, CUTC, CWF19L1, CYP17A1, CYP26A1, CYP26C1, CYP2C18, CYP2C19, CYP2C8, CYP2C9, DNMBP, DNTT, DPCD, ELOVL3, ENTPD1, ENTPD7, ERLIN1, EXOC6, EXOSC1, FAS, FBXL15, FBXW4, FFAR4, FGF8, FGFBP3, FRA10AC1, FRAT1, FRAT2, GBF1, GOLGA7B, GOT1, GSTO1, GSTO2, HECTD2, HELLS, HHEX, HIF1AN, HOGA1, HPS1, HPS6, HPSE2, HTR7, IDE, IFIT1, IFIT1B, IFIT2, IFIT3, IFIT5, INA, ITPRIP, KAZALD1, KCNIP2, KIF11, KIF20B, KLLN, LBX1, LCOR, LDB1, LGI1, LIPA, LIPF, LIPJ, LIPK, LIPM, LIPN, LOXL4, LZTS2, MARCHF5, MARVELD1, MINPP1, MMS19, MORN4, MRPL43, MYOF, NDUFB8, NEURL1, NFKB2, NKX2-3, NOC3L, NOLC1, NPM3, NT5C2, OGA, OPALIN, PANK1, PAPSS2, PAX2, PCGF5, PCGF6, PDCD11, PDE6C, PDLIM1, PDZD7, PGAM1, PI4K2A, PIK3AP1, PITX3, PKD2L1, PLCE1, POLL, PPP1R3C, PPRC1, PSD, PTEN, PYROXD2, R3HCC1L, RBP4, RNLS, RPP30, RRP12, SCD, SEC31B, SEMA4G, SFR1, SFRP5, SFXN2, SFXN3, SH3PXD2A, SLC16A12, SLC25A28, SLC35G1, SLC68A1, SLF2, SLIT1, SLK, SORBS1, SORCS1, SORCS3, STAMBPL1, STN1, SUFU, TAF5, TBC1D12, TCTN3, TLL2, TLX1, TM9SF3, TNKS2, TRIM8, UBTD1, WBP1L, WNT8B, ZDHHC16, ZFYVE27, ZNF518A

Column: 41591_2023_2255_MOESM4_ESM.xlsx-MB_SHH_infant_deletions-Unnamed_4
Caption: methylation classes (Fig. 1c, Extended Data Fig. 1 and Supplementary Table 1). Besides LGG (**2**)  Supplementary Table 2
Genes (5): CADM1, NXPE1, NXPE2, NXPE4, REXO2

Column: 41591_2023_2255_MOESM4_ESM.xlsx-MB_SHH_infant_deletions-Unnamed_6
Caption: methylation classes (Fig. 1c, Extended Data Fig. 1 and Supplementary Table 1). Besides LGG (**2**)  Supplementary Table 2
Genes (49): ABHD17B, ALDH1A1, ANXA1, APBA1, C9orf40, C9orf57, C9orf85, CARNMT1, CEMIP2, CEP78, CFAP95, ENTREP1, FOXB2, FOXD4L3, FOXD4L4, FOXD4L5, FXN, GCNT1, GDA, GNA14, GNAQ, KLF9, MAMDC2, NMRK1, OSTF1, PABIR1, PCSK5, PGM5, PIP5K1B, PRKACG, PRUNE2, PSAT1, PTAR1, RASEF, RFK, RORB, SMC5, SPATA31D1, SPATA31D4, TJP2, TLE1, TLE4, TMC1, TMEM252, TRPM3, TRPM6, VPS13A, ZFAND5, ZNG1E

Column: 41591_2023_2255_MOESM4_ESM.xlsx-MB_SHH_infant_deletions-Unnamed_8
Caption: methylation classes (Fig. 1c, Extended Data Fig. 1 and Supplementary Table 1). Besides LGG (**2**)  Supplementary Table 2
Genes (7): ARL17A, ARL17B, KANSL1, LRRC37A, LRRC37A2, NSF, STH

Column: 41591_2023_2255_MOESM4_ESM.xlsx-MB_SHH_adult_amplifications-Unnamed_2; 41591_2023_2255_MOESM4_ESM.xlsx-MB_WNT_amplifications-Unnamed_2
Caption: methylation classes (Fig. 1c, Extended Data Fig. 1 and Supplementary Table 1). Besides LGG (**2**)  Supplementary Table 2
Genes (19): C1orf50, CCDC30, CITED4, CLDN19, CTPS1, EDN2, FOXJ3, GUCA2A, GUCA2B, HIVEP3, KCNQ4, P3H1, PPCS, PPIH, RIMKLA, SCMH1, SLFNL1, YBX1, ZMYND12

Column: 41591_2023_2255_MOESM4_ESM.xlsx-MB_WNT_deletions-Extended_Data_Table_2_Significant_regions_of_DNA_copy-number_alterations_by_DNA_methylation_class
Caption: methylation classes (Fig. 1c, Extended Data Fig. 1 and Supplementary Table 1). Besides LGG (**2**)  Supplementary Table 2
Genes (17): ALDH8A1, EYA4, RPS12, SGK1, SLC18B1, SLC2A12, STX7, TAAR1, TAAR2, TAAR5, TAAR6, TAAR8, TAAR9, TBPL1, TCF21, VNN1, VNN2

Column: 41591_2023_2255_MOESM4_ESM.xlsx-MB_WNT_deletions-Unnamed_3
Caption: methylation classes (Fig. 1c, Extended Data Fig. 1 and Supplementary Table 1). Besides LGG (**2**)  Supplementary Table 2
Genes (9): OR4C11, OR4C15, OR4C16, OR4C6, OR4P4, OR4S2, OR5D13, OR5D14, OR5L1

Column: 41591_2023_2255_MOESM4_ESM.xlsx-MB_WNT_deletions-Unnamed_4
Caption: methylation classes (Fig. 1c, Extended Data Fig. 1 and Supplementary Table 1). Besides LGG (**2**)  Supplementary Table 2
Genes (8): OR12D2, OR12D3, OR14J1, OR2B3, OR2J2, OR2J3, OR2W1, OR5V1

Column: 41591_2023_2255_MOESM4_ESM.xlsx-MB_WNT_deletions-Unnamed_6
Caption: methylation classes (Fig. 1c, Extended Data Fig. 1 and Supplementary Table 1). Besides LGG (**2**)  Supplementary Table 2
Genes (213): ABCG1, ADAMTS1, ADAMTS5, ADARB1, AGPAT3, AIRE, APP, ATP5PF, ATP5PO, B3GALT5, BACE2, BACH1, BAGE, BAGE3, BAGE4, BAGE5, BRWD1, BTG3, C21orf58, C21orf91, C2CD2, CBR1, CBR3, CBS, CCT8, CFAP298, CFAP410, CHAF1B, CHODL, CLDN14, CLDN17, CLDN8, CLIC6, COL18A1, COL6A1, COL6A2, CRYAA, CRYZL1, CSTB, CXADR, CYYR1, DIP2A, DNAJC28, DNMT3L, DONSON, DOP1B, DSCAM, DYRK1A, EPCIP, ERG, ETS2, EVA1C, FAM3B, FTCD, GABPA, GART, GATD3, GET1, GRIK1, HEMK2, HLCS, HMGN1, HSF2BP, HSPA13, HUNK, ICOSLG, IFNAR1, IFNAR2, IFNGR2, IGSF5, IL10RB, ITGB2, ITSN1, JAM2, KCNE1, KCNE2, KCNJ15, KCNJ6, KRTAP10-1, KRTAP10-10, KRTAP10-11, KRTAP10-12, KRTAP10-2, KRTAP10-3, KRTAP10-4, KRTAP10-5, KRTAP10-6, KRTAP10-7, KRTAP10-8, KRTAP10-9, KRTAP11-1, KRTAP12-1, KRTAP12-2, KRTAP12-3, KRTAP12-4, KRTAP13-1, KRTAP13-2, KRTAP13-3, KRTAP13-4, KRTAP15-1, KRTAP19-1, KRTAP19-2, KRTAP19-3, KRTAP19-4, KRTAP19-5, KRTAP19-6, KRTAP19-7, KRTAP19-8, KRTAP20-1, KRTAP20-2, KRTAP20-3, KRTAP20-4, KRTAP21-1, KRTAP21-2, KRTAP21-3, KRTAP22-1, KRTAP22-2, KRTAP23-1, KRTAP24-1, KRTAP25-1, KRTAP26-1, KRTAP27-1, KRTAP6-1, KRTAP6-2, KRTAP6-3, KRTAP7-1, KRTAP8-1, LCA5L, LIPI, LRRC3, LSS, LTN1, MAP3K7CL, MCM3AP, MIS18A, MORC3, MRAP, MRPL39, MRPS6, MX1, MX2, NCAM2, NDUFV3, NRIP1, OLIG1, OLIG2, PAXBP1, PCBP3, PCNT, PCP4, PDE9A, PDXK, PFKL, PIGP, PKNOX1, POFUT2, POTED, PRDM15, PRMT2, PSMG1, PTTG1IP, PWP2, RBM11, RCAN1, RIPK4, RIPPLY3, RRP1, RRP1B, RSPH1, RUNX1, RWDD2B, S100B, SAMSN1, SCAF4, SETD4, SH3BGR, SIK1, SIM2, SLC19A1, SLC37A1, SLC5A3, SLX9, SMIM11, SOD1, SON, SPATC1L, SUMO3, SYNJ1, TCP10L, TFF1, TFF2, TFF3, TIAM1, TMEM50B, TMPRSS15, TMPRSS2, TMPRSS3, TPTE, TRAPPC10, TRPM2, TSPEAR, TTC3, U2AF1, UBASH3A, UBE2G2, UMODL1, URB1, USP16, USP25, VPS26C, WDR4, YBEY, ZBTB21

Column: 41591_2023_2255_MOESM4_ESM.xlsx-EPN_PFA_amplifications-Unnamed_5; 41591_2023_2255_MOESM4_ESM.xlsx-EPN_ZFTA_amplifications-Unnamed_3
Caption: methylation classes (Fig. 1c, Extended Data Fig. 1 and Supplementary Table 1). Besides LGG (**2**)  Supplementary Table 2
Genes (24): DEFB103A, DEFB103B, DEFB104A, DEFB104B, DEFB105A, DEFB105B, DEFB106A, DEFB106B, DEFB107A, DEFB107B, DEFB109B, DEFB4A, DEFB4B, FAM90A10, FAM90A14, FAM90A18, FAM90A19, FAM90A7, FAM90A8, FAM90A9, PRAG1, SPAG11A, SPAG11B, ZNF705G
